Paper: PMC10167212 (part 2 of 2)
Source: Rummagene, which extracts columns of genes from supplementary tables. Genes are given as human symbols even where the study used another organism, and not in the table's order.

Column: 41408_2023_836_MOESM3_ESM.xlsx-mRNA_clusters_g1-3-Symbol
Caption: respectively; subtype-driver genes form three mRNA expression clusters g1-g3 (more details in Supplementary Table **2**)  Supplementary Table 2
Genes (2474): A2M, AASS, ABCA1, ABCA13, ABCA2, ABCA3, ABCA5, ABCA6, ABCA7, ABCA8, ABCA9, ABCB1, ABCB6, ABCC3, ABCD1, ABCG1, ABHD4, ABI2, ABI3, ABLIM1, ABLIM3, ABO, ABR, ABTB2, ABTB3, ACACB, ACCS, ACE, ACHE, ACKR1, ACOT11, ACP3, ACSBG1, ACSL1, ACSM3, ACVR2B, ACY3, ADA, ADA2, ADAM19, ADAM8, ADAM9, ADAMDEC1, ADAMTS1, ADAMTS10, ADAMTS14, ADAMTS18, ADAMTS2, ADAMTS3, ADAMTS4, ADAMTS6, ADAMTS7, ADAMTSL4, ADAP1, ADAP2, ADCY1, ADCY2, ADCY3, ADCY6, ADCY7, ADCY9, ADCYAP1, ADD2, ADGRA2, ADGRA3, ADGRE1, ADGRE3, ADGRG1, ADGRG3, ADGRG6, ADGRL1, ADGRL3, ADISSP, ADRA2A, ADRA2C, ADRB2, AEBP1, AFAP1L1, AFAP1L2, AFDN, AFF2, AFF3, AGAP1, AGPAT3, AGR2, AGRN, AGT, AGTRAP, AHDC1, AHNAK, AHNAK2, AHR, AHSP, AIF1, AIF1L, AIG1, AJUBA, AK5, AKAP12, AKAP19, AKR1C1, AKR1C3, AKT3, ALAS2, ALDH1A1, ALDH2, ALDH3A2, ALDH3B1, ALDH5A1, ALOX15B, ALOX5, ALOX5AP, ALPK3, ALPL, ALS2, ALS2CL, AMOT, AMOTL1, AMPH, ANGPT1, ANK1, ANK3, ANKH, ANKRD22, ANKRD28, ANKRD9, ANKS6, ANO7, ANO9, ANOS1, ANPEP, ANXA1, ANXA2, ANXA3, ANXA5, ANXA8, ANXA8L1, AOAH, AOX1, AP1S2, AP1S3, APBA1, APBA2, APLN, APOBEC3A, APOBR, APOC1, APOC2, APOD, APOE, APOL3, APOL4, APP, AQP1, AQP3, AQP9, AR, ARAP1, ARAP2, ARAP3, AREG, ARG1, ARHGAP21, ARHGAP22, ARHGAP23, ARHGAP26, ARHGAP29, ARHGAP31, ARHGAP32, ARHGAP4, ARHGAP45, ARHGAP5, ARHGAP6, ARHGEF10, ARHGEF10L, ARHGEF11, ARHGEF12, ARHGEF17, ARID5B, ARL4A, ARL4C, ARMC5, ARMH1, ARPC1B, ARPP21, ARSA, ARSD, ARTN, ARVCF, ASAP1, ASAP2, ASGR2, ASIC1, ASNS, ASPM, ASRGL1, ASS1, ATF7IP2, ATP10A, ATP13A4, ATP1A3, ATP1B1, ATP1B2, ATP6V0A1, ATP7B, ATP8A1, ATP8B2, ATP8B4, ATP9A, ATXN1, AUTS2, AVPR1A, AZU1, B3GALNT1, B3GNT7, B4GALNT4, B4GALT6, BAALC, BACE2, BACH2, BAHCC1, BANK1, BASP1, BCAT1, BCL11A, BCL11B, BCL2, BCL2A1, BCL2L10, BCL2L11, BCL3, BCL6, BCL7A, BCR, BEGAIN, BEND4, BEND6, BEND7, BEX1, BEX3, BGN, BIN1, BIVM, BLK, BLNK, BLVRA, BLVRB, BMP3, BMP8B, BMPR2, BMX, BNC2, BPI, BRI3, BST1, BST2, BTG1, BTG2, BTLA, BTNL9, C11orf21, C12orf57, C12orf75, C19orf38, C1QA, C1QB, C1QC, C1QTNF4, C1S, C1orf162, C1orf21, C1orf226, C2, C21orf91, C2CD2, C3AR1, C4A, C5AR1, C5AR2, C7, C9orf72, CA1, CA2, CABLES1, CACHD1, CACNA1C, CACNA1H, CACNA2D2, CACNA2D3, CACNA2D4, CACNB4, CACNG4, CADM1, CALCRL, CALD1, CALN1, CALR, CAMK1, CAMK1D, CAMK2D, CAMP, CAMSAP2, CAPG, CAPN2, CAPRIN2, CARD11, CARD16, CARD9, CARMIL2, CARNS1, CASP1, CAST, CAT, CAV1, CAV2, CAVIN1, CAVIN2, CAVIN3, CBFA2T3, CBX2, CCDC3, CCDC50, CCDC57, CCDC88B, CCL1, CCL23, CCL5, CCN2, CCNA1, CCND1, CCND2, CCR1, CCR2, CCR5, CCR7, CD101, CD109, CD14, CD151, CD163, CD177, CD180, CD19, CD1C, CD1D, CD1E, CD2, CD200, CD22, CD24, CD244, CD276, CD300A, CD300C, CD300E, CD300LB, CD300LF, CD33, CD34, CD36, CD38, CD3D, CD3E, CD4, CD48, CD5, CD52, CD59, CD5L, CD6, CD68, CD69, CD7, CD70, CD72, CD74, CD79A, CD84, CD86, CD8A, CD9, CD93, CD96, CD99, CDA, CDC20, CDC42BPA, CDC42BPB, CDC42EP1, CDC42EP3, CDCA7, CDCA7L, CDCP1, CDH1, CDH11, CDH2, CDH24, CDH4, CDH6, CDH9, CDK15, CDK6, CDKN1A, CDKN1C, CDKN2A, CDKN2B, CEACAM1, CEACAM6, CEACAM8, CEBPA, CEBPB, CEBPD, CEBPE, CELSR1, CEMIP2, CENPE, CENPF, CEP70, CERCAM, CERS4, CES1, CETP, CFD, CFH, CFP, CHD5, CHD7, CHI3L1, CHRDL1, CHRM3, CHRNA6, CHST12, CHST13, CHST15, CHST2, CIDEB, CIITA, CILP2, CIMAP1B, CISH, CITED4, CKAP4, CKB, CLC, CLCN4, CLCN5, CLDN10, CLDN5, CLEC10A, CLEC11A, CLEC12A, CLEC14A, CLEC2B, CLEC4A, CLEC4C, CLEC4D, CLEC4E, CLEC4G, CLEC5A, CLEC7A, CLEC9A, CLGN, CLIC2, CLIC4, CLIP2, CLIP3, CLIP4, CLNK, CLSTN2, CLTCL1, CLU, CMBL, CMKLR1, CMTM4, CMTM5, CNKSR3, CNN3, CNRIP1, CNTN1, CNTNAP1, COBL, COBLL1, COCH, COL11A1, COL14A1, COL18A1, COL1A1, COL1A2, COL23A1, COL24A1, COL27A1, COL2A1, COL3A1, COL4A1, COL4A2, COL4A5, COL5A1, COL6A1, COL6A2, COL6A3, COL6A5, COL6A6, COL8A2, COL9A2, COLGALT2, CORO2B, COTL1, CP, CPA3, CPAMD8, CPEB4, CPED1, CPM, CPNE3, CPNE7, CPNE8, CPPED1, CPS1, CPVL, CPXM1, CR1, CR1L, CR2, CRACD, CRACR2B, CREB5, CRHBP, CRIM1, CRIP1, CRIP2, CRISPLD1, CRISPLD2, CRYBG3, CSF1, CSF1R, CSF2RA, CSF2RB, CSF3R, CSGALNACT1, CSPG4, CSRP2, CST3, CST7, CSTA, CT45A1, CT45A3, CT45A5, CTDSPL, CTSB, CTSD, CTSE, CTSF, CTSG, CTSH, CTSL, CTSS, CTSW, CTSZ, CTTN, CUX2, CX3CR1, CXCL12, CXCL16, CXCL2, CXCL8, CXCL9, CXCR2, CXCR4, CXXC5, CYBB, CYFIP2, CYP1B1, CYP27A1, CYP2E1, CYP2S1, CYP2U1, CYP46A1, CYP4F3, CYP7B1, CYRIA, CYSLTR2, CYTH4, CYTIP, CYTL1, CYYR1, DAAM2, DAB2, DACH1, DAPK1, DAPP1, DBN1, DCANP1, DCHS1, DCN, DDIT4, DDIT4L, DDR1, DDX3Y, DDX60, DEFA1B, DEFA4, DEFB1, DENND10, DENND11, DEPTOR, DERL3, DHCR24, DHRS3, DHRS9, DIPK1B, DLC1, DLG5, DLGAP2, DLGAP3, DLGAP5, DLK1, DLL3, DMTN, DMXL2, DNAH10, DNAH2, DNAH8, DNAJA4, DNAJC5B, DNAJC6, DNM1, DNM3, DNMT3B, DNTT, DOC2A, DOCK1, DOCK10, DOCK3, DOCK6, DOCK9, DOK2, DPEP1, DPEP2, DPEP3, DPP10, DPPA4, DPY19L2, DPYD, DPYSL2, DPYSL3, DSC2, DSE, DSG2, DST, DTNA, DTX1, DTX3, DTX4, DUSP1, DUSP2, DUSP5, DUSP6, DUSP8, DYNLT5, DYSF, E2F2, EBF1, EBF3, EBF4, ECE1, ECHDC2, ECM1, EDIL3, EDNRB, EEF1A2, EFCC1, EFEMP2, EFHD2, EGF, EGFL7, EGLN1, EGR1, EGR2, EGR3, EHBP1L1, EHD2, EHD3, EHD4, EIF1AY, EIF4E3, ELANE, ELAPOR2, ELFN2, ELL2, ELN, ELOVL6, ELOVL7, EMID1, EMILIN1, EMILIN2, EMP1, EMP3, EMX2, ENAH, ENC1, ENDOD1, ENG, ENO2, ENPP2, ENPP3, EPAS1, EPB41L2, EPB41L3, EPB42, EPCAM, EPDR1, EPHA2, EPHA3, EPHB1, EPHB4, EPOR, EPS8, EPSTI1, EPX, ERAP2, EREG, ERG, ESAM, ESPN, ETS1, ETV5, EVC, EVC2, EVI2A, EVI2B, EVI5, EVL, EVPL, F2R, F2RL1, F2RL3, F3, F5, FAAH, FAM107B, FAM110B, FAM117A, FAM124B, FAM169A, FAM171A1, FAM171B, FAM178B, FAM20C, FAM47E, FAM89A, FARP1, FAT1, FAT3, FAT4, FAXDC2, FBLN1, FBLN2, FBLN5, FBN1, FBN2, FBP1, FCAR, FCER1A, FCER1G, FCER2, FCGBP, FCGR1A, FCGR2A, FCGR2B, FCGR2C, FCGR3A, FCGR3B, FCGRT, FCHO2, FCHSD1, FCMR, FCN1, FCRL1, FCRL3, FCRL5, FCRLA, FERMT1, FEZ1, FGD2, FGD4, FGD5, FGD6, FGF13, FGFR1, FGFRL1, FGL2, FGR, FHDC1, FHL1, FHL2, FIGN, FLNB, FLNC, FLOT1, FLT3, FLT4, FLVCR2, FMNL2, FMNL3, FN1, FN3K, FNBP1L, FNDC3B, FOLR2, FOS, FOSB, FOSL1, FOSL2, FOXC1, FOXF2, FOXO1, FPR1, FPR2, FRAT2, FREM1, FRMD4A, FRMD4B, FRZB, FSCN1, FSTL1, FTH1, FTL, FTO, FUT1, FUT4, FXYD6, FYN, FZD3, FZD6, G0S2, GAA, GAB1, GABARAPL1, GABBR1, GABRE, GAD1, GADD45B, GALNT14, GAS2L1, GAS6, GAS7, GASK1B, GATA1, GATA2, GATM, GBP1, GBP2, GBP4, GBP5, GCH1, GCNT2, GCSAML, GDF11, GFI1, GFI1B, GGT1, GGT5, GIMAP4, GIMAP6, GIMAP7, GIMAP8, GIPC3, GJA1, GJA3, GJA4, GLB1L2, GLCCI1, GLDN, GLI2, GLI3, GLIPR1, GLIPR2, GLRB, GLT1D1, GMPR, GNA15, GNAI1, GNG11, GNG2, GNG7, GNLY, GNS, GOLGA8A, GOLGA8B, GPA33, GPAT2, GPBAR1, GPC4, GPC6, GPM6B, GPNMB, GPR153, GPR155, GPR160, GPR174, GPR183, GPR32, GPR34, GPR65, GPRASP1, GPRIN3, GPSM1, GPSM2, GPT, GPT2, GRAP2, GRB10, GREB1, GREM1, GRIK5, GRIN2D, GRN, GSTM1, GSTM2, GSTM3, GSTM5, GTSF1, GUCY1A1, GUCY1B1, GULP1, GXYLT2, GYPA, GYPB, GYPC, GYPE, GZMB, GZMK, H1-0, H2AC8, H2AJ, HAL, HAVCR2, HBA1, HBA2, HBB, HBD, HBE1, HBEGF, HBG1, HBG2, HBM, HCK, HDAC9, HDC, HDGFL3, HEG1, HELZ2, HEMGN, HENMT1, HERC5, HERPUD1, HES6, HEXB, HGF, HIF3A, HIP1, HIPK2, HIVEP2, HIVEP3, HK1, HK3, HLA-B, HLA-DMA, HLA-DMB, HLA-DOA, HLA-DPA1, HLA-DPB1, HLA-DQA1, HLA-DQA2, HLA-DQB1, HLA-DRA, HLA-DRB1, HLA-DRB5, HLA-F, HLF, HLX, HMBS, HMGA2, HMGB3, HMOX1, HNMT, HNRNPLL, HOMER3, HOOK1, HOPX, HOXA10, HOXA11, HOXA3, HOXA4, HOXA5, HOXA6, HOXA7, HOXA9, HOXB2, HOXB3, HOXB4, HOXB5, HOXB6, HOXB7, HOXB8, HOXB9, HP, HPGD, HPGDS, HRH2, HSH2D, HSPA6, HSPB1, HSPB6, HSPG2, HTR1F, HTRA3, HVCN1, HYAL3, ICAM1, ICAM5, ICOSLG, ID1, ID2, IER3, IFI27, IFI30, IFI44, IFI44L, IFI6, IFIT1, IFIT1B, IFIT2, IFITM1, IFITM3, IFNGR1, IFNGR2, IGDCC4, IGF1R, IGF2, IGF2BP2, IGF2R, IGFBP2, IGFBP4, IGFBP5, IGLL1, IGSF10, IGSF6, IGSF9B, IKZF2, IKZF3, IL10, IL10RA, IL12RB2, IL13RA1, IL17RA, IL17RE, IL18R1, IL1B, IL1R1, IL1R2, IL1RAP, IL1RN, IL2RA, IL2RB, IL2RG, IL31RA, IL32, IL33R, IL4R, IL5RA, IL6ST, IL7, IL7R, INAVA, INHBA, INPP4B, INPP5J, IPCEF1, IQGAP1, IQSEC1, IQSEC2, IQSEC3, IRAK3, IRF4, IRF5, IRF7, IRF8, IRS2, IRX1, IRX3, IRX5, ISYNA1, ITGA1, ITGA2B, ITGA6, ITGA7, ITGA9, ITGAD, ITGAE, ITGAL, ITGAM, ITGAV, ITGAX, ITGB2, ITGB3, ITGB4, ITGB7, ITGB8, ITK, ITM2A, ITM2C, ITPR2, ITPR3, ITPRIPL2, ITSN1, JAG1, JAKMIP2, JAM3, JAML, JAZF1, JCAD, JCHAIN, JDP2, JMY, JPH1, JUN, JUNB, JUP, KALRN, KANK1, KANK2, KAZN, KBTBD12, KCNA3, KCNA6, KCNC3, KCNE1, KCNE3, KCNE5, KCNH2, KCNJ15, KCNK1, KCNK10, KCNK12, KCNK17, KCNK5, KCNQ1, KCNQ5, KCTD12, KCTD15, KDM5B, KDM5D, KDM7A, KEL, KIAA0513, KIAA1217, KIAA1549, KIAA1549L, KIF13A, KIF17, KIF1B, KIF1C, KIF21A, KIF26A, KIF26B, KIF5C, KIT, KLF1, KLF11, KLF12, KLF2, KLF4, KLF5, KLF8, KLF9, KLHL13, KLRK1, KREMEN1, KRT17, KRT18, KRT23, KRT8, KYNU, LAG3, LAMA3, LAMA5, LAMB2, LAMC1, LAMC3, LAMP5, LAPTM4B, LAPTM5, LAT, LAT2, LBH, LBP, LCA5, LCK, LCN10, LCN2, LCP1, LDLR, LDLRAD3, LDLRAD4, LEF1, LEP, LEPR, LFNG, LGALS1, LGALS12, LGALS2, LGALS3, LGALS3BP, LGALS9, LGALSL, LGMN, LGR4, LGR6, LHFPL2, LHX6, LIF, LIFR, LILRA1, LILRA2, LILRA3, LILRA4, LILRA5, LILRA6, LILRB1, LILRB2, LILRB3, LILRB4, LILRB5, LIME1, LIN7A, LMNA, LMO4, LMX1B, LONRF2, LOX, LOXHD1, LOXL4, LPAR5, LPAR6, LPCAT2, LPL, LPO, LRATD2, LRBA, LRFN4, LRG1, LRIG1, LRP1, LRP10, LRP12, LRP3, LRP4, LRP5, LRP6, LRRC25, LRRC28, LRRC70, LRRK2, LRRN1, LRRN2, LSP1, LST1, LTA4H, LTB, LTB4R, LTBP1, LTBP3, LTBP4, LTF, LTK, LUM, LY6E, LY86, LY9, LYN, LYST, LYVE1, LYZ, MACC1, MACROD2, MACROH2A2, MAF, MAFB, MAGED1, MAGED4B, MAGI1, MAL, MAMDC2, MAML2, MAN1A1, MAOA, MAOB, MAP1A, MAP3K20, MAP3K6, MAP7, MAP7D2, MAPK12, MARCKS, MARCKSL1, MARCO, MARVELD1, MAST3, MAST4, MATN4, MBOAT2, MCEMP1, MCOLN2, MCTP1, MCTP2, MDFI, MDFIC, MDGA1, MDGA2, MDK, ME1, ME3, MECOM, MED12L, MEF2C, MEFV, MEGF10, MEGF6, MEGF9, MEIS1, MEIS2, MEST, MEX3A, MEX3B, MFAP4, MFGE8, MGAM, MGAT3, MGAT4A, MGAT5B, MGLL, MGST1, MICAL1, MICAL2, MICAL3, MICALL2, MINDY4, MKI67, MKRN3, MLC1, MLLT3, MME, MMP14, MMP15, MMP17, MMP19, MMP2, MMP25, MMP28, MMP7, MMP8, MMP9, MMRN1, MN1, MNDA, MOB3B, MPDZ, MPEG1, MPIG6B, MPL, MPO, MPP7, MPPED2, MPZL1, MPZL2, MRAS, MRC1, MRC2, MROH7, MRPL33, MS4A1, MS4A14, MS4A2, MS4A3, MS4A4A, MS4A6A, MS4A7, MSI2, MSLN, MSR1, MSRB1, MST1, MST1R, MTARC1, MTCL1, MTMR11, MTSS1, MTSS2, MTURN, MTUS2, MUC16, MUC4, MVB12B, MVP, MX1, MX2, MXRA5, MXRA7, MYC, MYCL, MYCN, MYCT1, MYEF2, MYH10, MYL4, MYL9, MYLK, MYO10, MYO16, MYO18B, MYO1B, MYO1C, MYO1D, MYO1E, MYO1F, MYO5C, MYO6, MYO7A, MYO7B, MYOF, MYRF, MYT1L, NAAA, NAALADL1, NADK, NAGA, NAIP, NAMPT, NAV1, NAV3, NBEA, NBL1, NCAM1, NCAM2, NCEH1, NCF1, NCF2, NCKAP1, NCOA7, NCR2, NCR3LG1, NCS1, NDFIP1, NDFIP2, NDN, NDRG2, NDST3, NEBL, NECAB1, NECTIN1, NEDD4, NEDD4L, NEGR1, NEK10, NEK6, NEO1, NETO1, NETO2, NEU4, NEURL1, NEURL1B, NFAM1, NFIA, NFIB, NFIL3, NFKB2, NFKBIZ, NHERF2, NHSL2, NIBAN1, NIBAN2, NIBAN3, NID1, NINJ1, NKAIN2, NKG7, NKX2-3, NLGN2, NLRC3, NLRC4, NLRC5, NLRP1, NLRP12, NLRP2, NLRP3, NMU, NMUR1, NNMT, NOD2, NOG, NOTCH2, NOTCH3, NPDC1, NPL, NPR3, NPTX1, NPTXR, NPW, NR4A1, NR4A2, NR4A3, NR5A1, NR5A2, NRBP2, NRGN, NRIP1, NRP1, NRP2, NRXN2, NRXN3, NSMF, NT5DC2, NT5DC3, NT5E, NTN1, NTNG2, NTRK1, NTRK3, NTSR1, NUCB2, NUDT10, NXF3, NXN, NYNRIN, OAF, OAS1, OAS2, OAS3, OAT, OBSCN, OBSL1, OCLN, OGDHL, OGFRL1, OLFM4, OLFML2A, OLFML2B, OLIG1, OLIG2, OLR1, ONECUT2, OPALIN, OPTN, ORAI1, OSBP2, OSBPL11, OSBPL1A, OSBPL5, OSBPL6, OSCAR, OSM, OTOA, OTOF, OTUD1, OTULINL, P2RX5, P2RX7, P2RY11, P2RY13, P2RY14, P2RY2, P3H3, PABPC4L, PACSIN1, PADI2, PADI3, PADI4, PAG1, PAK1, PALD1, PALLD, PALM, PALM2AKAP2, PAM, PAPPA, PAQR8, PARD3, PARP8, PAWR, PAX5, PBX1, PBX3, PCBP3, PCDH9, PCDHGB2, PCDHGC3, PCLO, PCNX2, PCOLCE2, PCSK6, PCYT1B, PDE1B, PDE3B, PDE4A, PDE4B, PDE4DIP, PDE5A, PDGFC, PDGFD, PDGFRB, PDK1, PDK4, PDLIM5, PDPN, PDZD8, PDZRN4, PEAR1, PECAM1, PEDS1-UBE2V1, PEG10, PELI1, PER1, PER3, PF4, PFKFB2, PFKFB4, PGAP1, PGAP4, PGGHG, PGLYRP1, PHACTR3, PHGDH, PHKA1, PHLDA1, PHLDB1, PHLDB2, PI15, PI4K2A, PIEZO2, PIK3C2B, PIK3R5, PILRA, PIP5K1B, PIR, PITPNM2, PITX1, PIWIL4, PKD2, PKHD1L1, PKLR, PKP2, PKP4, PLA2G6, PLAAT3, PLAAT5, PLAG1, PLAGL1, PLAT, PLAU, PLAUR, PLB1, PLBD1, PLCB1, PLCB2, PLCB4, PLCG1, PLCH1, PLCL2, PLD3, PLD4, PLEC, PLEKHA5, PLEKHA6, PLEKHA7, PLEKHG1, PLEKHG2, PLEKHG3, PLEKHG4, PLEKHG4B, PLEKHH1, PLIN2, PLOD2, PLPPR2, PLPPR3, PLS1, PLS3, PLSCR4, PLTP, PLVAP, PLXDC2, PLXNA1, PLXNA3, PLXNA4, PLXNB1, PLXNB2, PLXNB3, PLXNC1, PM20D2, PMAIP1, PMP22, PNMA5, PODXL2, PON2, POSTN, POU2AF1, POU2F2, POU4F1, PPA1, PPARG, PPARGC1A, PPBP, PPFIA4, PPM1H, PPM1M, PPM1N, PPP1R13B, PPP1R16B, PPP1R27, PPP1R9A, PRAG1, PRAME, PRDM1, PRDM16, PRDM8, PRDX2, PREX2, PRF1, PRG2, PRICKLE1, PRKAR2B, PRKCA, PRKCD, PRKCH, PRKCQ, PRKD3, PRKG2, PRLR, PRODH, PROK2, PROM1, PROS1, PRR16, PRR5, PRR5L, PRR7, PRRT4, PRSS21, PRSS3, PRTN3, PRX, PRXL2A, PSAP, PSAT1, PSD3, PSTPIP1, PTAFR, PTCH1, PTGDR2, PTGDS, PTGER3, PTGER4, PTGFR, PTGFRN, PTGIR, PTGIS, PTGS1, PTGS2, PTK2, PTK7, PTMS, PTP4A3, PTPN13, PTPN14, PTPN18, PTPRB, PTPRCAP, PTPRD, PTPRE, PTPRF, PTPRG, PTPRJ, PTPRM, PTPRO, PTPRS, PVR, PXDN, PYCARD, PYHIN1, QPCT, QSOX1, RAB11FIP1, RAB11FIP5, RAB24, RAB27B, RAB31, RAB32, RAB34, RAB3D, RAB6B, RAG1, RAG2, RALGPS2, RAP1GAP, RAPGEF3, RAPH1, RASAL1, RASD1, RASGEF1B, RASGRP1, RASGRP3, RASGRP4, RASL12, RASSF4, RAVER2, RBFOX2, RBM38, RBM47, RBPMS, RBPMS2, RCAN1, RCBTB2, REC8, RECK, RELL2, RELN, RELT, RET, RETN, RETREG1, RFLNB, RFX2, RFX8, RGCC, RGL1, RGPD1, RGS1, RGS10, RGS2, RGS3, RHAG, RHBDF1, RHBDF2, RHBDL3, RHCE, RHEX, RHOB, RHOBTB1, RHOBTB3, RHOC, RHOH, RHOU, RHOXF2B, RHPN1, RIMKLB, RIN2, RIPOR2, RIPOR3, RNASE1, RNASE2, RNASE3, RNASE6, RNF144B, RNF150, RNF175, RNF182, ROBO1, ROBO2, ROBO3, ROBO4, ROGDI, RORA, RORB, RPH3A, RPL9, RPS4Y1, RPS6KA2, RRAGD, RRAS, RSAD2, RTL5, RTN1, RTN4R, RUBCNL, RUNX1T1, RUNX3, RUSC2, RXFP1, RXRA, RYR1, RYR2, RYR3, S100A10, S100A11, S100A12, S100A16, S100A4, S100A6, S100A8, S100A9, S100B, S100P, S1PR1, S1PR3, SACK1A, SAGE1, SALL4, SAMHD1, SAPCD2, SASH1, SAT1, SBF2, SCAMP5, SCARA3, SCARF1, SCD, SCD5, SCHIP1, SCIMP, SCML2, SCN2A, SCN3A, SCN9A, SCPEP1, SCRN1, SCUBE1, SDC1, SDC2, SDC3, SDK1, SDK2, SECTM1, SEL1L3, SELENBP1, SELENOP, SELL, SELP, SELPLG, SEMA3C, SEMA4A, SEMA4C, SEMA5A, SEMA6B, SEMA6C, SEMA7A, SERINC2, SERINC5, SERPINA1, SERPINB10, SERPINB2, SERPINB6, SERPINB8, SERPINB9, SERPINE1, SERPINE2, SERPINF1, SERPING1, SERPINH1, SESN3, SESTD1, SETBP1, SETD7, SFMBT2, SFXN3, SGCE, SGK1, SGMS2, SGPP1, SGSH, SH2D1A, SH2D3C, SH3BGRL2, SH3BP4, SH3BP5, SH3PXD2A, SH3PXD2B, SH3RF1, SH3TC1, SH3TC2, SHANK1, SHANK3, SHD, SHE, SHISA7, SHROOM4, SHTN1, SIDT2, SIGLEC1, SIGLEC10, SIGLEC12, SIGLEC14, SIGLEC5, SIGLEC6, SIGLEC7, SIGLEC9, SIK1, SIMC1, SIPA1L2, SIRPA, SIRPB1, SIRPB2, SIX3, SKAP2, SKIDA1, SLA, SLA2, SLAMF6, SLAMF7, SLC10A2, SLC10A4, SLC11A1, SLC12A2, SLC12A9, SLC14A1, SLC15A3, SLC16A1, SLC16A2, SLC16A3, SLC16A9, SLC17A9, SLC18A2, SLC1A3, SLC22A15, SLC22A17, SLC22A23, SLC24A3, SLC24A4, SLC25A23, SLC25A24, SLC25A27, SLC25A29, SLC25A37, SLC26A9, SLC27A2, SLC27A6, SLC28A3, SLC29A2, SLC29A4, SLC2A1, SLC2A3, SLC2A5, SLC2A6, SLC31A2, SLC35F2, SLC36A1, SLC37A2, SLC38A1, SLC38A12, SLC39A11, SLC40A1, SLC41A1, SLC43A2, SLC44A1, SLC44A2, SLC44A5, SLC45A3, SLC4A1, SLC4A11, SLC4A3, SLC4A4, SLC4A7, SLC66A1, SLC6A19, SLC6A8, SLC6A9, SLC7A2, SLC7A5, SLC7A7, SLC8A1, SLC8A3, SLC9A7, SLC9A9, SLCO2A1, SLCO2B1, SLCO4A1, SLCO4C1, SLCO5A1, SLFN13, SLFN5, SLITRK4, SLITRK5, SLITRK6, SLPI, SMAD1, SMARCD3, SMIM24, SMIM3, SMO, SMPDL3A, SNCA, SNCAIP, SNED1, SNRPN, SNX10, SNX25, SOCS2, SOCS3, SOD2, SORBS3, SORCS1, SORCS2, SORL1, SORT1, SOSTDC1, SOX12, SOX13, SOX4, SOX6, SPAG17, SPAG6, SPARC, SPATA31C1, SPATC1L, SPI1, SPIB, SPIN4, SPINK2, SPINT1, SPINT2, SPNS2, SPNS3, SPOCK1, SPOCK2, SPOCK3, SPON1, SPP1, SPRED1, SPRED2, SPRY1, SPRY2, SPTA1, SPTB, SPTBN1, SPTBN2, SQOR, SRC, SRGAP1, SRGAP2, SRGAP3, SRGN, SSBP2, ST14, ST18, ST3GAL4, ST6GAL2, ST6GALNAC1, ST8SIA6, STAB1, STAC, STAR, STARD8, STAT4, STEAP4, STK32B, STMN3, STOM, STON1, STON2, STOX2, STS, STUM, STX11, STXBP1, STXBP5, SUCNR1, SULF2, SV2A, SV2B, SVEP1, SYCP2, SYCP2L, SYNE1, SYNE2, SYNGR1, SYNJ2, SYT17, SYTL1, SYTL4, TACSTD2, TAFA5, TAGLN, TAL1, TAMALIN, TANC1, TARP, TASL, TBC1D12, TBC1D2, TBC1D4, TBC1D8, TBC1D9, TBKBP1, TBL1X, TBXA2R, TBXAS1, TC2N, TCF4, TCF7, TCIRG1, TCL1A, TCN1, TCN2, TDRD1, TDRD7, TDRD9, TEAD1, TEC, TEK, TENM1, TENT5C, TESC, TESPA1, TET1, TEX15, TF, TFCP2L1, TFDP2, TFEB, TFPI, TFR2, TFRC, TGFBI, TGFBR3, TGM2, TGM5, THBS1, THBS4, THEMIS2, THRB, THSD7A, THY1, TIAM1, TICAM2, TIE1, TIFAB, TIMD4, TIMP1, TIMP3, TJP2, TKTL1, TLCD4, TLCD5, TLDC2, TLE1, TLL2, TLR1, TLR2, TLR4, TLR5, TLR7, TLR8, TM4SF1, TM7SF3, TMCC2, TMEM121, TMEM121B, TMEM170B, TMEM176A, TMEM176B, TMEM200A, TMEM263, TMEM268, TMEM273, TMEM52B, TMEM63C, TMEM64, TMEM98, TMIGD2, TMOD1, TMT1B, TMTC1, TMTC2, TNC, TNF, TNFAIP2, TNFAIP3, TNFRSF10B, TNFRSF14, TNFRSF18, TNFRSF19, TNFRSF1B, TNFRSF21, TNFRSF4, TNFSF10, TNFSF12-TNFSF13, TNFSF13, TNFSF13B, TNFSF4, TNIK, TNK1, TNNT1, TNNT3, TNS1, TNS3, TNXB, TOP2A, TOX, TP53I11, TP53I3, TP53INP1, TP53INP2, TPBG, TPCN1, TPD52, TPM1, TPM2, TPM4, TPPP3, TPSAB1, TPSB2, TPSD1, TPST1, TRAF5, TRAT1, TREM1, TRH, TRIB1, TRIB2, TRIM10, TRIM16, TRIM47, TRIM58, TRIM71, TRO, TRPM2, TRPM4, TRPS1, TSC22D1, TSC22D3, TSHZ3, TSPAN13, TSPAN14, TSPAN2, TSPAN32, TSPAN7, TSPO, TSPOAP1, TSPYL2, TSPYL5, TTC28, TTC9, TTLL7, TTN, TTYH3, TUB, TUBA4A, TUBB1, TUBB6, TXK, TXLNB, TYMP, TYROBP, UBASH3A, UBASH3B, UBE2D1, UBXN10, UBXN11, UCHL1, UGCG, UGGT2, UGT2B11, UGT3A2, ULK2, UMODL1, UNC119, UNC13B, UNC5C, UNC93B1, UNCX, UPP1, USP44, USP53, USP9Y, UTY, VANGL1, VANGL2, VASH2, VAT1, VAT1L, VAV2, VCAM1, VCAN, VCL, VDR, VEGFA, VENTX, VGLL3, VIM, VIPR1, VLDLR, VNN1, VNN2, VPREB1, VPS13A, VSIG4, VSIR, VSTM1, VSTM4, VWA1, VWA2, VWA5A, VWDE, VWF, WARS1, WASF1, WASF3, WDFY3, WDR35, WDR49, WDR86, WFS1, WHRN, WLS, WNK3, WT1, WWC1, WWC2, WWC3, XAGE1B, XK, ZAP70, ZBED2, ZBTB16, ZBTB38, ZBTB46, ZBTB7B, ZBTB8A, ZC3H12C, ZDBF2, ZDHHC2, ZDHHC23, ZEB1, ZFP36, ZFP36L1, ZFP57, ZFPM1, ZFPM2, ZFTA, ZFY, ZFYVE9, ZNF107, ZNF117, ZNF135, ZNF154, ZNF185, ZNF208, ZNF219, ZNF334, ZNF385A, ZNF395, ZNF423, ZNF439, ZNF462, ZNF467, ZNF493, ZNF503, ZNF521, ZNF532, ZNF544, ZNF595, ZNF608, ZNF626, ZNF662, ZNF70, ZNF703, ZNF711, ZNF721, ZNF737, ZNF793, ZNF827, ZNF84, ZNF91, ZNRF1, ZSCAN18
